Paper: PMC3412716
Source: Rummagene, which extracts columns of genes from supplementary tables. Genes are given as human symbols even where the study used another organism, and not in the table's order.

Column: 1471-2407-12-100.nxml--Demographics
Caption: sample collections change in individual protein expression was compared in women with young (< **2**)  Mean Natural Log (ng/g) Values of Baseline (BL), 2 Month (2 Mo) and Wean (W) Samples vsBiomarkerKLK2KLK3KLK4KLK5KLK6KLK7KLK8KLK10KLK11KLK13KLK14N(all KLKs)YKL40NGALbFGFTGFβ1TGFβ2N(non-KLKs)
Genes (11): KLK10, KLK11, KLK13, KLK14, KLK2, KLK3, KLK4, KLK5, KLK6, KLK7, KLK8

Column: 1471-2407-12-100.nxml--Age_yrs
Genes (13): CHI3L1, KLK10, KLK11, KLK13, KLK14, KLK2, KLK3, KLK4, KLK5, KLK6, KLK7, KLK8, LCN2
